Paper: PMC4695919
Source: Rummagene, which extracts columns of genes from supplementary tables. Genes are given as human symbols even where the study used another organism, and not in the table's order.

Column: ilal_a_944523_sm6466.xlsx-AML_diagnosis_relapse_FDR_10-SYMBOL
Caption: 551 down-regulated at relapse at a false discovery rate (FDR) < 10% (Figure 1, **Supplementary Table II**)  Click here for additional data file
Genes (1073): PGBD1 TRAF4 TLR8 HDAC9 CYP1B1 ADPRM NCF2 DOCK1 ASRGL1 CDA SMCO4 FAM171B LFNG ZNF195 PLCB1 ITGB2 ITGA9 CD4 CST3 ZNF529 GPR18 IPCEF1 IRF4 HLA-DRA RUNX1 JAK2 CAMK1 ALDH3A2 ANKRD36B NEGR1 JAML HPS4 CTSL PLAGL1 TIE1 CYRIA ARHGAP24 PLBD1 SLC46A2 FAM110A SIRPG FAH TLE4 EHD2 ASNS PLXNC1 BICD1 BMPR1A CD86 PID1 PTMS PCDHB14 ACP3 CRISPLD2 KRT18 ADGRA2 TNS1 RHOU LILRB3 ZNF709 CARMIL1 TM7SF2 AP1S1 ATP7B PITPNC1 FBP1 CD180 CAMK2D CXXC5 JAG1 VIPR1 PRH1 STOML3 PLXNA3 ABCA2 CXCL10 RNASE6 ASAP2 DCUN1D3 SMIM24 MEGF9 PAPSS2 TXNRD3 STAB1 ADAM9 CBX2 CDKN2B TPM2 PRKAR2B ST8SIA4 ZBTB26 AGTPBP1 ZEB1 IFT140 IL1R1 ZNF219 TUBB1 CARD16 ZNF8 CLEC4A ENO2 ZNF177 SIRPB2 ZMYM3 CCDC14 CFHR1 DPF1 KCNH8 NDST3 MYO18A DUSP6 ITGAX MED12L PDCL CMKLR1 PDLIM1 SPOCK2 ZNF283 LUZP1 VANGL1 CCDC169 RASSF3 MS4A1 SIGLEC10 NEDD4 MROH6 MARCHF1 HDGFL3 SCIMP NLRC3 ETS2 TP53BP1 SFMBT1 CSF2RA ZNF577 NEDD9 TEC FOXC1 ZNF875 HK3 CASP5 S100A8 ADGRG5 CPVL EOMES LY9 WASF1 GPX7 CCDC125 CD59 EFR3A HORMAD1 FAM20C TCF7L2 DPEP3 GLP1R RASSF4 PLA2G7 MYLK4 ZNF138 TMEM204 DCANP1 PTPN14 TMEM176B PAK1 CASP1 LY86 PRR4 PALM ENG ZNF850 RPAP2 GPSM2 BTBD3 KRT8 KIAA0513 PDE6G ALDH18A1 TLR5 CCR4 STARD9 DNMT3B GSAP UBE2D1 TMEM176A PTGR1 SIMC1 AHDC1 STON2 ZCCHC18 EPB41L3 SLA2 ZSCAN16 TBXA2R JHY TBC1D16 ABCC3 CCDC180 CD82 SPTLC3 SP140 PRICKLE4 MARVELD1 PDE4A SLAMF6 BMP1 TMEM163 AKT3 PSAP ENPP4 SLC2A5 NID1 DPYD SLC2A6 SLC10A5 OAS1 SERPINE1 CEP70 SLC43A1 TLR2 SEC31B NPC2 ZFP36L1 ITGA6 CMBL VAT1 GPBAR1 ARHGAP27 SPP1 NPL HLA-DRB3 OLFML2B IRF8 H4C5 HSPG2 GABBR1 ZNF660 MMP19 NLRP3 MNDA H1-0 GRIK5 TIAM1 RHOBTB3 ZNF844 RNASE2 COL24A1 GRAMD1C LPCAT4 CPXM1 FSCN1 SLC37A2 CACNA2D4 KCNC3 SLC31A2 B3GNT5 CDC42EP3 GADD45A C9orf72 NELL2 SECTM1 SLC22A15 TOX S100A9 CD300E LRRC61 GPR146 CD247 PEA15 SOCS5 DYNLT2B BEST1 DPPA4 MARCKS ITGA2 TNNI2 TMEM92 FGL2 NLRC4 SPA17 CABLES1 LPIN1 MAP1A ITGB8 H4C16 TLE1 HERPUD1 OR52H1 LGMN G0S2 PPARD CRIP2 ZNF84 MAPK12 SHANK3 TMEM67 KLRB1 VSIR IL32 LPCAT1 SCN9A RASGRP1 MYCN ATP8B2 NADK RTL6 SIGLEC7 ALDH3B1 TSPAN2 NFAM1 VNN1 KANK2 SYNJ2 DDIT4 ZNF385A ACTR5 TMSB15B BCL2L11 ZSCAN30 LEPR FGD2 UNC13B VSIG1 CPQ ADPRH DMAC2L CUBN RASSF8 C5AR2 GUCY1B1 NCF1 ANXA5 GNPDA1 GAS2L3 USP53 CLDN12 CD200R1 NPDC1 BCL11A SERPINB8 MSI2 AMOTL1 CAMK4 IFNGR2 NTRK1 GCLM GNS ANKRD28 ANKRD13B BCL7A ALDH5A1 TRIP10 MVP TMEM178A PPP1R16B DIXDC1 DOCK6 NLRP12 NOD2 CYTH4 OTULINL MACC1 WWC2 CLIC4 FCMR ACSL1 FRAT1 KDM5B PSPH STXBP5 CD99 IP6K2 CHRFAM7A TNFRSF9 CEL LILRB1 SPATS2 DDO SLC17A9 SLC38A1 EPDR1 TPD52 SYNJ2BP TADA2B TFB2M GIPC3 SNRPN PLD2 TARP GRB10 S100A11 CYTH2 SBF2 TMEM120B MFSD2A LILRA3 GNA14 TAS2R41 SVIP NECTIN2 KIF9 TSC22D1 MTHFD1L RBM47 CD14 PLCL2 PCDHB13 GRK3 KIAA0930 SIRPD DUSP14 MEX3B CD47 LAMB2 ZNF69 APOBEC3A NFATC2 S100B GOLGA6A FCER1G MPEG1 SULF2 MYCL AP1S2 GPR137B PTX4 IRX5 CMTM5 CACNB3 SEMA4A SETMAR RAB29 ZNF382 SP110 SLC9A9 NIPA1 CD27 GALC MEFV DOCK10 CARMIL2 MXRA7 H4C6 UBE2E1 RNASET2 EIF4E3 CD1D ZNF518B NKX2-3 IRX3 AOAH NEO1 DPY19L2 NINJ1 PECAM1 GPSM1 LILRB4 ERG ERV3-1 ZNF445 KMO PRDM16 GYG2 PLPP1 IFI30 GIMAP4 CTTNBP2NL DENND11 DOCK7 GGT1 C1orf162 OSBPL10 ZNF251 SH2D2A AKR1C1 EBPL OR2AK2 SLC16A9 GPR65 TAS2R60 GGA2 SMPDL3A PPT2 YPEL2 CLEC4G AGPAT5 DOC2A ADAT2 ZNRF1 ARHGEF17 CD36 EMID1 TNFRSF4 IL33R ID1 OR2L2 BMAL1 TPMT AIG1 SNTB2 ITGB7 BANK1 CD93 HVCN1 ADGRE3 DMXL2 ZNF514 ITGAL FADS2 CD68 RTKN ADA2 SLFN5 ADCY9 APBB2 C20orf203 KLHL3 PPBP PAG1 C5AR1 HRH2 RALA SEPTIN6 PKD2 TMTC2 ME1 AACS PLEKHA1 MYO1B MMP2 AIM2 TCEAL9 ZNF254 EGLN3 FPR3 TMEM63B BCL6 GAS2 PHKA1 TGIF2 NAMPT GNGT2 SSBP2 CD9 TFDP2 ZNF610 SLC49A4 B3GALNT1 PLA2G6 MDFI CSF1R ATP1B1 KIR3DL1 MRAS FGD4 PPIP5K1 ZNF221 SCML1 LAPTM4B ADA TARS3 SELENOI OSBPL11 PRSS21 ZNF792 SCPEP1 GRK5 XAF1 CD300LB ZNF185 ARAP3 GPX3 SLCO4C1 MALT1 P2RY10 MBOAT2 DBN1 POU2AF1 HECA PTPRJ SOCS2 SESN3 SNX24 AKR1C3 EML4 GLMN CHN2 HABP4 PLAAT4 ENC1 TNFSF13B IGFBP2 HSF5 SMARCD3 ZNF768 GGTLC2 GRN CD1E TTC7B ZDHHC9 KCNJ2 CDCA7L IL17RE SLA LSP1 VDR CCDC102A LUC7L3 PHTF2 FNIP2 ATAT1 AQP9 GOLGA6L9 FBXL2 FMNL2 FLT3LG CCR7 LRRC49 EDA2R HLA-DOB ABI3 DDX60L HEG1 SPRY1 RAB27A ZNF334 ZNF141 OBSL1 CEBPD NRGN SLC6A12 TOP6BL IL7R TRIM52 ZNF711 IL17RA FZD1 ZBTB38 SCARA3 DEXI CBX7 FCGR3A CX3CR1 CD101 ADGRA3 CA8 LRRC8C TBC1D8 FAM117A UNC119 WAS ATP2C1 NPM2 CRIP3 PCGF3 IGFBP7 HTR7 MMP15 GDF11 ATG7 TESPA1 ZNF625 MS4A6A DOK4 VCAN OAS2 GPRIN3 POU2F2 TGFBR3 TTC28 KCNA3 CALCRL CD3E OASL TBC1D9 STK33 DAPP1 PTPN7 CPAP ZC4H2 FAIM PRICKLE1 CXCL16 ARHGAP23 TMCC3 HLA-DRB5 GPR27 FZD6 CCDC50 TTYH2 BCAT1 CSTA PFKFB4 HLA-DPA1 CHST15 OGFRL1 SIGLEC9 PTK7 ASAP1 LZTS2 TANGO6 FAM174B FGGY KCNK17 CCR1 PIK3C2B TSPAN3 STAP1 GSDMB SNAI1 GSTO1 YES1 TP53INP1 BLVRB PILRA CD300A SMPDL3B FAM171A2 CFH CIDEB MSR1 SNCA SAMHD1 DNM1 TM4SF1 LIPN ZNF749 ATP9A HLA-DQB1 ACP5 SLC7A7 SNX33 HLA-DMB MAFB ARHGAP19 CASTOR2 LILRB2 NAIP NUAK2 VWA5A SLC8A1 RHPN1 LEF1 TNFRSF1B MAPKBP1 PHC1 CASP3 PPFIBP1 DENND10 RHOH ADAMTS14 KAT2A SLC48A1 TMEM220 RNASE3 TREML2 COX11 CCL23 EPS8 PSD3 PROK2 PGM2L1 SPNS2 GPR15 CTSH PLEKHA5 CD300LF GATA2 CD5 RAPH1 COL6A1 ENTPD1 DHRS9 KIF1C CLSTN3 SLC46A1 CD22 THBS3 SELENOP ALOX5AP ZSCAN18 VN1R1 EVI5 PLD4 TOM1L1 COTL1 ZNF256 STARD10 BEX3 FASN ZNF521 P2RY13 NUB1 ISYNA1 F2RL1 BCL11B PPFIBP2 ARHGAP10 HLA-E HLA-DQA2 MFGE8 IKZF2 DYNC2I1 FAN1 ZNF620 IL6ST IL1RN NAGK BCL2A1 EXT1 STXBP1 ZNF543 FADS3 PUDP UBXN11 PARM1 PRELID2 NFIX RBFOX2 CENPV ZNF532 SH3RF3 IFT81 HOXB3 GGT5 CAV2 HLA-DPB1 TRIM2 MYBL1 HERC2 SLC15A3 EGLN1 MS4A7 CR1 PLXNB1 HLA-F WDR31 NYNRIN SNX10 SOX4 SV2A KIAA1549 IGSF10 PAFAH1B3 CAPN11 SLC52A3 CTSZ LYST SERPINB2 CCNA1 TRAF5 FAHD2B ZNF273 HLA-DQA1 DOK3 CLEC7A BASP1 UBE2E2 HNRNPLL GNB3 SLC24A1 ASF1B AEBP1 GPHRA GZMK C2 PNMA1 SERPINA1 ST7 PYROXD2 TLR7 AUTS2 LRP5 H2AC15 SPRY2 FCRL1 TFPI SINHCAF ARHGAP26 SKIL ACAD11 FGR KCTD12 MTSS2 SERPINH1 SLC25A36 NET1 GNA15 TC2N GPR155 GIMAP7 DPEP1 WT1 LGALS2 CTSB SORT1 RCL1 KIR3DS1 ZNF35 KCNMB1 KCTD3 FCN1 FCGR2A NAGA BLVRA MTSS1 PPM1K PTAFR SLC7A5 PRKCA CD1C C3 SOWAHD ADGRG1 WARS1 FCGR1A SIAE ADD2 FRMD3 NHSL3 IL12RB1 RGS2 HSPA6 UNC93B1 ZNF669 KLF12 PTGES ADAP2 SIDT1 CD300C RORA KLRG1 PLCL1 SLC11A1 TSPYL4 CYP2S1 HLA-DMA TANC1 CAMLG ZDHHC2 CD226 RAB13 STX11 ZNF174 GFI1 STS MACO1 SNN ETV5 SLAMF7 H2AC17 MICAL2 LRBA CERS4 OTUD1 GOLGA6L10 IGSF6 PTGER4 FCRL3 PIK3AP1 HMOX1 DIPK2A ARMH1 BST1 SNED1 HCK SOAT1 IQSEC1 SPARC CSNK1E SGTB PIEZO2 MYO5C C1QTNF3 LRRC25 PCGF5 CARF SIRPB1 CAV1 FUCA1 FLVCR2 ZDHHC15 CD48 PPT1 LILRA5 ZNF345 TGFBI MYO5A RBMS2 ABI2 OCIAD2 SCARB1 LRRK2 ERVFRD-1 P3H3 L3MBTL4 FYB1 GIMAP8 CCNB1IP1 RNF144B LILRA1 VNN2 ZNF431 HPSE FPR1 JAZF1 CYP27A1 RAB38 USP54 PTPN18 SERF1A ACVR2A RGS18 S100A12 GALNT14 GSTM2 ANGPT2 NRSN2 RAB31 IL3RA HTATIP2 PRTFDC1 ZNF512 GFRA2 ZFHX3 ZC3HAV1L TMEM154 RBPMS CDH23 CDKL5 F2R CYBB COL4A5 POLR1F MLLT11 CYTL1 ARHGAP31 FNBP1L LRP1 NETO2 ZNF608 AK3 IFNGR1 RCN1 LILRA2 MYOF TREML1 RUBCNL CTSS PSMB9 TYROBP CDK6 IFITM1 ZNF785 PARP8 ZNF10 AGTRAP ADCY6 ZSCAN2 CCR2 KLF4 ARHGEF10L TCF7 RALGDS SCHIP1 PLPP5 DIPK1A ICA1 TRIM47 ZBED3 FHIP2A TNFRSF18 SUPT3H
